Paper: PMC11125802
Source: Rummagene, which extracts columns of genes from supplementary tables. Genes are given as human symbols even where the study used another organism, and not in the table's order.

Column: viruses-16-00666.nxml-Table_1-Restriction_Factor
Genes (22): CRNKL1, DGCR8, DICER1, FOXO4, G3BP1, HMGB3, LSM1, MORC2, N4BP1, PCID2, PIWIL2, PPP1R15A, RNASEL, SLFN11, SLFN12, SLFN13, SLFN14, SMG6, TASOR, UPF2, XRN1, ZC3HAV1
